Paper: PMC7692129
Source: Rummagene, which extracts columns of genes from supplementary tables. Genes are given as human symbols even where the study used another organism, and not in the table's order.

Column: cancers-12-03180.nxml--Benchmark
Caption: for all evaluative and informative variants per benchmark is provided in Table 3 and **Table 4**  Participant results for informative variants per benchmark2017/2TP53ASXL1RUNX1TET2DNMT3ACEBPANGS-2017-006NGS-2017-007EZH22018/1NGS-2018-003
Genes (24): ALK ASXL1 BRCA2 CALR CEBPA DNMT3A EGFR EZH2 FLT3 IDH1 IDH2 KIT KRAS MET MPL NPM1 NRAS RUNX1 SF3B1 SRSF2 TET2 TP53 U2AF1 WT1
